Gene lists read by software from the paper's tables and supplementary files (Rummagene). Names were converted to human gene symbols, whatever the organism studied; row order is not kept.

Genes (5): ANPEP NCAM1 ACE2 DPP4 CEACAM1
Column: fvets-07-584673.nxml--Receptor
Caption: and humans (1). Coronaviruses are grouped into four genera; alpha, beta, gamma, and delta (**Table 1**)  Coronaviruses of humans and domestic animalsUnknownAPNACE2DPP4Sialic acidsNCAMCEACAM1α-2, 3-Linked sialic acid

Paper: PMC7644464
